Gene lists read by software from the paper's tables and supplementary files (Rummagene). Names were converted to human gene symbols, whatever the organism studied; row order is not kept.

Genes (637): AANAT, AARSD1, ABCC5, ABHD14B, ABHD15, ABTB3, ACAA1, ACE, ACP5, ACYP1, ADAMTSL5, ADCY2, ADGRE3, ADPRS, ADRM1, AFF1, AFF2, AGAP2, AGAP3, AGR2, AHNAK, ALG1, AMMECR1L, AMZ1, ANKH, ANKRD53, ANKS1B, ANXA7, AOX1, AP1M1, AP4M1, AP4S1, APLN, APOA1, ARHGAP4, ARHGAP8, ARL6IP4, ARMC12, ARMCX4, ARSK, ASAP3, ASB11, ASF1A, ASTE1, ATF6B, ATP5F1A, ATP6V1B1, ATP6V1G2, ATXN2, ATXN7L3, B3GALT6, BACE2, BAD, BAP1, BATF3, BCAS4, BCCIP, BCL11A, BCL2L15, BHLHE22, BPIFA2, BRF1, BSG, BTBD6, C12orf42, C1QA, C1orf226, C1orf52, C20orf141, C9orf78, CA5A, CACNA1A, CACNB1, CALCOCO1, CAMKK2, CAPNS1, CARD16, CASP6, CASQ1, CBL, CBLB, CCDC106, CCDC110, CCDC134, CCDC136, CCDC148, CCDC68, CCDC73, CCL11, CCL13, CCL28, CCND3, CCR1, CD109, CD22, CDC20, CDK3, CDK5RAP1, CEBPZ, CEP44, CES4A, CFAP141, CHP1, CHRNA2, CHST15, CIB4, CLCNKA, CLEC4F, CLN6, CLTC, CMA1, CMC1, CMC4, CMTM1, CMTM8, CNGA3, CNGB1, CNNM2, CNOT8, CNPY3, COL16A1, COL17A1, COL18A1, COL23A1, COL25A1, COMMD5, CR2, CREB3L4, CREBZF, CRIP3, CRY2, CSNK1A1L, CSNK1G1, CTDSP2, CTSD, CXCR4, CYB561, CYB5B, CYP26C1, CYP8B1, DAG1, DALRD3, DCAF11, DCAF8L2, DCTD, DCTN1, DCTN5, DDX4, DDX42, DDX60, DEFB4B, DGCR2, DGCR8, DGKA, DHX32, DHX40, DLC1, DLX2, DNAJC1, DNAJC11, DNMT1, DNTT, DPY30, DPYSL5, DRD4, DUOX2, DYNLRB1, EBLN2, EFCAB12, EFNA1, EGLN1, ELP2, ELP5, ENPP1, ENPP2, ENTPD3, ENTPD6, EPHA4, EPHA5, EPHA8, EPN3, EPOP, ERBIN, ERCC3, ETS1, FAAH, FADS6, FAM120C, FAM131A, FAM13C, FAM170A, FAM180A, FAM53A, FANCF, FASTKD2, FEZF2, FGF20, FGF5, FHL2, FLCN, FOXD4L5, FOXF1, FZD3, FZD5, GAB4, GABRB1, GADD45B, GALNT4, GALR2, GANAB, GARIN6, GARNL3, GDF2, GGA1, GJB2, GLI2, GLIPR1L1, GLRA2, GM2A, GNAL, GNG10, GOLM2, GPC1, GPLD1, GPR139, GPR26, GREM1, GRIK2, GRK5, GTF3C5, GTSE1, GYG2, GYPC, GZMK, HAUS8, HBS1L, HCCS, HCN4, HDHD2, HES4, HIC1, HK1, HLA-DMA, HMCES, HNMT, HNRNPA1L2, HSDL2, HSPG2, HVCN1, HYOU1, IARS1, IARS2, IER3IP1, IFT172, IFT74, IGSF10, IKZF2, IL19, IL7, IMP3, IPMK, IQCC, IQSEC2, IRF4, IRF9, ITGA6, ITGB4, ITLN2, IZUMO4, JDP2, JUP, KCNH2, KCNIP3, KCNMB1, KIF4A, KIR3DL1, KISS1, KIT, KLF10, KLHL28, KLK7, KMT5C, KRT7, KRT72, KRTAP26-1, LAMA5, LAMC1, LARP7, LASP1, LAYN, LBX2, LGALS14, LGALS9C, LINS1, LLGL1, LPAR1, LRP1B, LRP8, LRRC36, LRRC43, LRRC4B, LRRN2, LSAMP, LUC7L2, LY6H, LYZL4, M1AP, MAFK, MAGOH, MANBAL, MAP1LC3B, MAP3K12, MAP7, MAPK3, MAPKAPK2, MATK, MCAT, MCRS1, MDM4, MED12L, MFAP2, MIA2, MMD, MMD2, MMGT1, MRAS, MROH6, MRPL16, MRPL55, MS4A1, MSC, MSGN1, MSR1, MSTN, MTHFR, MTX1, MYO19, MYOZ3, NAA60, NABP1, NAMPT, NCALD, NDC1, NDUFA6, NECTIN2, NECTIN4, NFIL3, NFKB1, NFU1, NHS, NKAIN3, NKAIN4, NKIRAS2, NLRP5, NMT1, NOS3, NPAS4, NPFFR1, NR1D2, NR1I2, NRIP3, NUMB, NUP88, NXT2, OCRL, ODR4, OGFOD2, OLIG2, OPN1SW, OR1L1, OR51A2, OR52D1, OR6C76, OR6M1, OR8I2, OR8K5, OR9G4, PADI1, PAIP2B, PAK4, PAPSS2, PARS2, PASD1, PAX7, PC, PCDHA10, PCIF1, PCLAF, PCOLCE, PCSK9, PDIA2, PDLIM4, PDZD7, PERP, PES1, PGBD1, PHF10, PHF5A, PHKA1, PHKB, PIDD1, PIGN, PIK3CD, PIRT, PITX2, PKP3, PLCB1, PLEKHB1, PLEKHG2, PLSCR2, PLVAP, PLXNB2, PNPLA2, PNPLA7, POLD2, POLR1G, PPARD, PPP1R15B, PPP1R3B, PPP1R42, PPP2R5B, PPP2R5C, PRAMEF11, PRAMEF2, PRDM12, PRDX3, PRKCD, PRKCQ, PRPF6, PRPH, PRR15, PRR15L, PRSS48, PSG9, PTBP2, PTPN2, PTPRC, PTPRD, PTPRG, PUF60, PUM2, PWWP2B, PXYLP1, QSOX2, RAB11A, RAB3A, RABGGTA, RABGGTB, RAD18, RALBP1, RASGRF2, RASSF1, RBM48, RBX1, RER1, RERE, RESP18, RFESD, RFNG, RNF103, RNF149, RNF166, RNF2, RNFT1, ROBO3, RTN1, RTN4IP1, RUNX1, SAAL1, SAMD9L, SBNO2, SCAF1, SCGB2B2, SCIN, SEC24C, SECISBP2, SELL, SEPTIN3, SEPTIN5, SEPTIN8, SERPINB1, SERPINB5, SETD1A, SGCZ, SH3D19, SH3GLB1, SIRAL2, SLC11A2, SLC12A7, SLC16A4, SLC16A8, SLC17A2, SLC2A10, SLC2A3, SLC36A3, SLC39A1, SLC75A1, SMCO3, SNRNP27, SNTA1, SNX10, SOHLH1, SON, SOSTDC1, SOX10, SOX13, SPCS1, SPHK1, SPNS2, SPR, SPRED1, SPRTN, SPTLC3, ST6GALNAC3, STAC2, STK25, STK26, STRN, STT3B, STXBP5L, SULF2, SUPT3H, TAF9, TAT, TBC1D12, TBL1Y, TBXT, TCF12, TDRD9, TEKT2, TESPA1, TFG, TGFBRAP1, THADA, THAP1, THBS2, THBS4, THEM6, TIE1, TINF2, TLE2, TLR6, TM9SF3, TMC3, TMC7, TMEM120B, TMEM14A, TMEM176A, TMEM200B, TMEM35A, TMEM62, TMOD2, TMSB4X, TNK2, TNKS2, TNNT1, TNP1, TOMM22, TOP2A, TOR4A, TP53, TPK1, TPRN, TRIM13, TRIM35, TRIM42, TRIM52, TRPM2, TSBP1, TSPAN14, TSPAN4, TSSK6, TTC16, TTC21A, TTF1, TTLL4, TTR, UBA5, UBALD2, UBE2E2, UBE2L6, UBE2Q1, UBOX5, UBQLN4, UBXN1, UBXN2B, UCHL5, UCN2, UEVLD, UGT8, UNC50, UQCRB, USP13, UXT, VEGFA, VENTX, VEZF1, VLDLR, VPREB1, VPS35, VPS45, WASHC5, WBP1, WDR46, WFDC3, WNT4, WSCD2, XDH, XRCC4, YME1L1, ZAR1L, ZBTB43, ZC3H12C, ZEB2, ZFP1, ZFP28, ZNF2, ZNF211, ZNF222, ZNF33B, ZNF350, ZNF367, ZNF385A, ZNF444, ZNF513, ZNF514, ZNF641, ZNF77, ZNF776, ZNF792, ZNF805, ZNF846, ZP1, ZSCAN1, ZSCAN31, ZSCAN9, ZSWIM1
Column: media-2.xlsx-Sheet_1-Gene

Genes (1232): AAMP, AARS1, AASDHPPT, ABCB7, ABCE1, ABCF1, ABT1, ACO2, ACTL6A, ACTR10, ACTR3, ACTR6, ACTR8, ADAT2, ADSL, AFG2A, AFG2B, AFG3L2, AHCY, AIFM1, AKIRIN2, ALDOA, ALG1, ALG11, ALG13, ALG14, ALG2, ALG8, ALYREF, AMD1, ANAPC10, ANAPC11, ANAPC15, ANAPC4, ANAPC5, ANKLE2, ANLN, AP2S1, AQR, ARCN1, ARGLU1, ARL2, ARMC7, ARPC4, ASCC3, ATIC, ATL2, ATP13A1, ATP1A1, ATP2A2, ATP6AP2, ATP6V0B, ATP6V0C, ATP6V0D1, ATP6V1A, ATP6V1D, ATP6V1E1, ATP6V1G1, ATR, ATRIP, ATRX, BARD1, BCAS2, BCCIP, BCL2L1, BCS1L, BDP1, BET1, BIRC5, BLM, BMS1, BNIP1, BOD1L1, BORA, BPTF, BRCA1, BRCA2, BRD4, BRD8, BRF1, BRIX1, BTAF1, BUB1B, BUB3, BUD13, BUD31, BYSL, C18orf21, C9orf78, CAD, CARS1, CCDC86, CCNA2, CCNH, CCNK, CCP110, CCT2, CCT3, CCT4, CCT5, CCT6A, CCT7, CDC123, CDC16, CDC20, CDC23, CDC37, CDC40, CDC45, CDC5L, CDC6, CDC7, CDC73, CDCA5, CDIN1, CDIPT, CDK1, CDK12, CDK9, CDT1, CEBPZ, CENATAC, CENPA, CENPL, CENPN, CENPW, CEP135, CEP152, CEP192, CEP57, CEP85, CEP97, CFDP1, CHAF1A, CHAF1B, CHEK1, CHERP, CHMP2A, CHMP3, CHMP4B, CHMP6, CHORDC1, CIAO1, CINP, CKAP5, CLASRP, CLNS1A, CLP1, CLTC, CMPK1, CNOT1, CNOT2, CNOT3, COASY, COG2, COG3, COG4, COG8, COPA, COPB1, COPB2, COPE, COPG1, COPS2, COPS3, COPS4, COPS6, COPZ1, COQ4, COQ5, COX10, COX15, COX5B, COX6B1, CPAP, CPSF2, CPSF3, CPSF6, CRCP, CRLS1, CRNKL1, CSE1L, CSNK1A1, CSNK2B, CSTF1, CSTF3, CTC1, CTCF, CTDP1, CTNNBL1, CTPS1, CTR9, CTU1, CTU2, CUL1, CUL2, CWC22, CWF19L2, DAD1, DAP3, DARS1, DARS2, DBR1, DCAF7, DCPS, DCTN2, DCTN3, DCTN4, DCTN5, DDB1, DDOST, DDX18, DDX20, DDX21, DDX23, DDX24, DDX27, DDX39B, DDX3X, DDX46, DDX47, DDX49, DDX51, DDX54, DDX55, DDX56, DDX59, DDX6, DENR, DGCR8, DHDDS, DHFR, DHX15, DHX33, DHX35, DHX36, DHX38, DHX8, DHX9, DIDO1, DIMT1, DIS3, DKC1, DLD, DLST, DMAP1, DNAAF10, DNAJA3, DNAJC11, DNAJC2, DNAJC9, DNM1L, DNM2, DNMT1, DNTTIP2, DONSON, DPH5, DR1, DSN1, DTL, DTYMK, DYNC1H1, E4F1, EBNA1BP2, ECD, ECT2, EEF1A1, EEF2, EEFSEC, EFTUD2, EHMT1, EIF1, EIF1AD, EIF2B1, EIF2B2, EIF2B3, EIF2B4, EIF2B5, EIF2S1, EIF2S3, EIF3A, EIF3B, EIF3D, EIF3I, EIF3J, EIF3M, EIF4A1, EIF4A3, EIF4E, EIF4G1, EIF5, EIF5B, EIF6, ELAC2, ELL, ELP2, ELP4, ELP5, ELP6, EMC3, ENO1, EPRS1, ERCC2, ERCC3, ERCC4, ESF1, ETF1, EWSR1, EXOC1, EXOC2, EXOC4, EXOC5, EXOSC1, EXOSC10, EXOSC2, EXOSC3, EXOSC5, EXOSC7, EXOSC8, EXOSC9, FAM50A, FARSA, FARSB, FBL, FCF1, FDXR, FEN1, FH, FIP1L1, FNBP4, FNTB, FSAF1, FTSJ3, FXN, GADD45GIP1, GAPDH, GAR1, GARS1, GART, GATC, GBF1, GEMIN2, GEMIN5, GEMIN8, GET1, GET4, GFER, GFM1, GGPS1, GINS1, GINS2, GINS3, GLE1, GMNN, GMPS, GNB1L, GNL2, GNL3, GNL3L, GON4L, GOSR2, GPATCH1, GPKOW, GPN1, GPN2, GPN3, GRB2, GRPEL1, GRWD1, GSPT1, GTF2A1, GTF2A2, GTF2B, GTF2E1, GTF2H3, GTF3C1, GTF3C3, GTF3C4, GTF3C5, GTPBP4, GUK1, HARS1, HARS2, HAUS1, HAUS3, HAUS4, HAUS5, HAUS7, HAUS8, HBS1L, HCFC1, HEATR1, HEMK2, HINFP, HJURP, HMGCR, HMGCS1, HNRNPA2B1, HNRNPH1, HNRNPK, HNRNPL, HNRNPM, HNRNPU, HSCB, HSD17B10, HSPA14, HSPA5, HSPA8, HSPA9, HTATSF1, HUS1, IARS1, IGBP1, ILF2, ILF3, IMMT, IMP4, INCENP, INO80, INTS2, INTS3, INTS4, INTS5, INTS7, IPO11, IPO7, IPO9, ISCU, ISG20L2, ISY1, IWS1, KANSL1, KANSL2, KANSL3, KARS1, KAT8, KCMF1, KDM8, KIF11, KIF18A, KIN, KPNB1, KRI1, KRR1, LAGE3, LAMTOR2, LARS1, LARS2, LAS1L, LENG1, LENG8, LEO1, LIAS, LIN52, LIN54, LONP1, LRPPRC, LRR1, LSG1, LSM11, LSM4, LSM5, LTV1, LUC7L3, MALSU1, MARS1, MASTL, MAT2A, MAU2, MAX, MCM10, MCM2, MCM3, MCM5, MCM6, MCM7, MCMBP, MCRS1, MDC1, MDN1, MED1, MED12, MED14, MED17, MED18, MED19, MED20, MED26, MED27, MED28, MED31, MED4, MED6, MED7, MED8, MED9, METAP1, METAP2, METTL1, METTL14, METTL16, METTL3, MFAP1, MFN2, MIMS1, MIPEP, MIS18A, MIS18BP1, MMS19, MMS22L, MNAT1, MOB4, MPHOSPH10, MRPL11, MRPL12, MRPL16, MRPL17, MRPL18, MRPL19, MRPL20, MRPL21, MRPL22, MRPL24, MRPL27, MRPL32, MRPL34, MRPL35, MRPL37, MRPL38, MRPL39, MRPL4, MRPL40, MRPL42, MRPL44, MRPL47, MRPL48, MRPL49, MRPL51, MRPL52, MRPL9, MRPS10, MRPS12, MRPS14, MRPS15, MRPS18A, MRPS18B, MRPS18C, MRPS23, MRPS24, MRPS25, MRPS27, MRPS30, MRPS31, MRPS33, MRPS35, MRPS5, MRPS6, MRPS7, MRPS9, MRTO4, MTG1, MTHFD1, MTOR, MTPAP, MVD, MYBBP1A, MYBL2, NAA10, NAA15, NAA20, NAA25, NAA30, NAA50, NAE1, NAF1, NAPA, NAPG, NARS1, NARS2, NAT10, NBAS, NCAPD2, NCAPG, NCAPH, NCBP1, NCBP2, NDC80, NDUFAB1, NDUFB4, NEDD1, NELFA, NELFB, NELFE, NFS1, NGDN, NHLRC2, NHP2, NIP7, NIPBL, NKAP, NLE1, NOB1, NOC3L, NOC4L, NOL10, NOL11, NOL6, NOL7, NOL8, NOL9, NOLC1, NOM1, NONO, NOP10, NOP14, NOP16, NOP2, NOP56, NOP58, NOP9, NOPCHAP1, NPAT, NPLOC4, NRDE2, NRF1, NSA2, NSF, NSL1, NSMCE1, NSMCE4A, NSRP1, NUBP1, NUCLEOLIN, NUDC, NUDCD3, NUDT21, NUF2, NUFIP1, NUP107, NUP133, NUP153, NUP155, NUP160, NUP205, NUP214, NUP43, NUP54, NUP85, NUP88, NUP93, NUP98, NVL, OGDH, OGT, OIP5, OPA1, ORC1, ORC2, ORC3, ORC4, ORC5, ORC6, OSBP, OSGEP, OXA1L, PABPN1, PAF1, PAFAH1B1, PAK1IP1, PALB2, PARN, PARS2, PAXBP1, PCF11, PCID2, PCNA, PCNT, PCYT1A, PDAP1, PDCD11, PDCD2, PDCL, PDPK1, PDRG1, PDS5A, PES1, PET117, PFAS, PFDN1, PFDN2, PFDN6, PGD, PGGT1B, PGK1, PGM3, PGS1, PIK3C3, PIK3R4, PLK1, PLK4, PLRG1, PMF1, PMPCA, PMPCB, PMVK, PNISR, PNN, PNO1, PNPT1, POLA1, POLA2, POLD1, POLD2, POLD3, POLE, POLE2, POLR1A, POLR1B, POLR1C, POLR1E, POLR1F, POLR1G, POLR2B, POLR2C, POLR2D, POLR2E, POLR2F, POLR2I, POLR2L, POLR3A, POLR3B, POLR3C, POLR3E, POLR3F, POLR3H, POLR3K, POP4, POP7, PPA1, PPAN, PPIE, PPIL2, PPIL4, PPP1R10, PPP1R15B, PPP1R2, PPP1R7, PPP1R8, PPP2CA, PPP2R1A, PPP4C, PPP6C, PPRC1, PPWD1, PRC1, PRCC, PREB, PRELID1, PRIM1, PRMT1, PRMT5, PRORP, PRP4K, PRPF18, PRPF19, PRPF3, PRPF31, PRPF38B, PRPF39, PRPF4, PRPF40A, PRPF6, PRPF8, PSMA1, PSMA2, PSMA3, PSMA5, PSMA7, PSMB1, PSMB2, PSMB4, PSMB5, PSMB6, PSMB7, PSMC1, PSMC3, PSMC4, PSMC5, PSMC6, PSMD1, PSMD11, PSMD12, PSMD13, PSMD14, PSMD2, PSMD3, PSMD4, PSMD6, PSMD7, PSMD8, PSMG1, PSMG2, PSTK, PTCD3, PTPMT1, PWP1, PWP2, QARS1, QRSL1, RABGGTB, RAC1, RACGAP1, RAD1, RAD50, RAD51, RAD51C, RAE1, RAN, RANBP2, RANGAP1, RARS1, RARS2, RBBP4, RBBP5, RBBP6, RBBP8, RBM12, RBM14, RBM17, RBM19, RBM25, RBM28, RBM33, RBM39, RBM48, RBMX, RBMX2, RBX1, RCC1, RCL1, REV3L, RFC1, RFC2, RFC3, RFC4, RFC5, RFT1, RFWD3, RHOA, RINT1, RIOK1, RIOK2, RNASEH2A, RNASEH2B, RNF168, RNF20, RNF40, RNF8, RNGTT, RNMT, RNPC3, RNPS1, RPA1, RPA2, RPAIN, RPAP1, RPF1, RPF2, RPIA, RPL10A, RPL11, RPL12, RPL13, RPL15, RPL18, RPL18A, RPL19, RPL23A, RPL27, RPL27A, RPL29, RPL3, RPL31, RPL38, RPL4, RPL7L1, RPL9, RPLP0, RPLP2, RPN1, RPN2, RPP14, RPP30, RPP38, RPP40, RPRD1B, RPS10, RPS11, RPS12, RPS13, RPS15, RPS15A, RPS18, RPS19BP1, RPS2, RPS21, RPS25, RPS27, RPS29, RPS4X, RPS6, RPS8, RPS9, RPTOR, RPUSD4, RRM1, RRM2, RRP1, RRP12, RRP15, RRP36, RRP7A, RRP9, RSL1D1, RSRC2, RTEL1, RTF1, RTTN, RUVBL1, RUVBL2, SACM1L, SAE1, SAMD4B, SAMM50, SAP130, SAP18, SARS1, SARS2, SART1, SART3, SCD, SCFD1, SCO1, SDAD1, SDE2, SDHA, SDHB, SEC13, SEC16A, SEC61A1, SEC61B, SEC62, SEC63, SEH1L, SENP6, SEPSECS, SF1, SF3A1, SF3A2, SF3B1, SF3B2, SF3B3, SFPQ, SFSWAP, SHOC2, SHQ1, SKA1, SKA2, SKA3, SLC25A26, SLC25A3, SLC35B1, SLC7A6OS, SLU7, SMARCA5, SMARCB1, SMC1A, SMC2, SMC3, SMC4, SMC5, SMC6, SMG1, SMG5, SMG6, SMNDC1, SNAPC1, SNAPC3, SNF8, SNIP1, SNRNP200, SNRNP27, SNRNP35, SNRNP40, SNRNP48, SNRNP70, SNRPC, SNRPD2, SNRPD3, SNRPE, SNRPF, SNW1, SOD1, SOD2, SON, SPC24, SPC25, SPCS3, SPDL1, SPRTN, SRBD1, SRCAP, SRF, SRP19, SRP68, SRP72, SRP9, SRPRB, SRRM1, SRRT, SRSF1, SRSF11, SRSF2, SRSF7, SSRP1, SSU72, STIL, STRIP1, STX18, STX5, SUDS3, SUGP1, SUGT1, SUPT16H, SUPT4H1, SUPT5H, SUPT6H, SUPV3L1, SURF6, SYMPK, SYS1, TACC3, TAF1, TAF12, TAF13, TAF1B, TAF1C, TAF5, TAF6, TAF6L, TANGO6, TARS1, TARS2, TBCA, TBCB, TBCD, TCERG1, TCP1, TECR, TEFM, TEX10, TFAM, TFB1M, THOC1, THOC5, THOC7, TICRR, TIMELESS, TIMM10, TIMM22, TIMM44, TIMM50, TINF2, TIPRL, TKT, TMA16, TMED10, TMED2, TMEM258, TMEM41B, TNPO3, TOMM22, TOMM40, TOP1, TOP2A, TOP3A, TOPBP1, TP53RK, TPR, TPT1, TPX2, TRAIP, TRAPPC1, TRAPPC11, TRAPPC3, TRAPPC4, TRAPPC8, TRMT5, TRMT6, TRMT61A, TRNAU1AP, TRRAP, TRUB2, TSEN2, TSEN54, TSG101, TSLIG1, TSLIG3B, TSR1, TSR2, TTC1, TTC27, TTF1, TTF2, TTI1, TTK, TUBA1B, TUBB, TUBD1, TUBE1, TUBG1, TUBGCP3, TUBGCP4, TUBGCP6, TUFM, TUT1, TXN, TXNL4A, U2AF1, U2AF2, U2SURP, UBA1, UBA2, UBA3, UBE2I, UBE2M, UBE3D, UBR4, UBTF, UCHL5, UMPS, UPF1, UPF2, UQCRC1, UQCRFS1, UQCRQ, URB1, URB2, URI1, URM1, UROD, USE1, USP36, USP37, USP39, USP5, USPL1, UTP14A, UTP15, UTP18, UTP20, UTP6, UVRAG, UXT, VARS1, VCP, VMA12, VMA22, VMP1, VPS13D, VPS25, VPS29, VPS52, VPS53, VPS72, WARS1, WARS2, WBP11, WDHD1, WDR12, WDR18, WDR25, WDR3, WDR33, WDR36, WDR4, WDR43, WDR46, WDR5, WDR55, WDR70, WDR74, WDR75, WDR77, WDR82, WEE1, WNK1, XAB2, XPO1, XPO5, XRCC2, XRCC3, XRCC6, XRN1, XRN2, YARS1, YARS2, YEATS2, YEATS4, YJU2B, YKT6, YRDC, YTHDC1, YY1, ZBTB11, ZBTB17, ZBTB35, ZC3H18, ZC3H8, ZCCHC9, ZCRB1, ZFC3H1, ZMAT2, ZMAT5, ZNF143, ZNF207, ZNF335, ZNF407, ZNF574, ZNF622, ZNHIT6, ZZZ3
Column: media-3.xlsx-Sheet_1-Gene; media-4.xlsx-Sheet_1-Gene

Paper: PMC10996517
